Source: Rummagene, which extracts columns of genes from supplementary tables. Genes are given as human symbols even where the study used another organism, and not in the table's order.

Genes (14): NPC2, AGPAT1, SPTLC1, HMGCL, AKT3, NR1H3, CEL, CYP3A7-CYP3A51P, PLA2G4B, AKR1A1, ACAA2, ACOT2, ACOT8, ACSL1
Column: Table_1.xls-Table_1-Unnamed_1
Caption: score based on the expression profile (13). The reference pathway information was shown in **Table S1**  Click here for additional data file

Genes (20): AGPAT2, CEPT1, EBP, CETP, ACSL3, PTGES3, ADCY1, UGT2B11, HMGCS1, CPT1C, ECI2, CERS1, ACOT2, LPCAT3, CAMKK2, CYP46A1, SORBS1, AGPAT1, ACOT7, PLAAT3
Column: Table_1.xls-Table_1-Unnamed_2
Caption: score based on the expression profile (13). The reference pathway information was shown in **Table S1**  Click here for additional data file

Genes (18): PPARGC1A, ACOT4, CEPT1, ADCY2, STARD3, SLC27A5, CYP2R1, NEU3, HMGCS2, CPT1A, PLA2G4E, UGT2A1, PLAAT3, ACSL4, AGPAT2, CEL, ACOT7, ADH1A
Column: Table_1.xls-Table_1-Unnamed_3
Caption: score based on the expression profile (13). The reference pathway information was shown in **Table S1**  Click here for additional data file

Genes (18): SLC27A4, FASN, CEL, CHUK, CPT1B, PLB1, ADH1B, CYP24A1, HACD2, OSBPL5, PLD4, DEGS2, CGA, THEM4, CDS1, ACAT1, AKR1C4, CYP4F8
Column: Table_1.xls-Table_1-Unnamed_4
Caption: score based on the expression profile (13). The reference pathway information was shown in **Table S1**  Click here for additional data file

Genes (20): MGLL, ACAA1, PEMT, ACER1, CYP27B1, SLC27A2, CYP7A1, ACAT2, CYP1A2, PLA2G4F, COMT, ADH1C, CPT2, CLPS, ACOT4, ACSBG1, ADCY3, PLA2G4E, CYP2U1, CPT1C
Column: Table_1.xls-Table_1-Unnamed_5
Caption: score based on the expression profile (13). The reference pathway information was shown in **Table S1**  Click here for additional data file

Genes (20): NEU4, CYP27A1, CYP2C19, ECHS1, CPT1C, MOGAT1, CYP51A1, CYP1A1, CYP8B1, ENPP6, APOA5, ACSL6, PLA2G4E, PLA2G2D, OXCT1, ABCA1, HADHA, CDIPT, ADCY5, CPT1A
Column: Table_1.xls-Table_1-Unnamed_6
Caption: score based on the expression profile (13). The reference pathway information was shown in **Table S1**  Click here for additional data file

Genes (21): LYPLA1, PLAAT3, ABCA1, PRXL2B, CYP2C8, HACD2, PLA2G4D, MCAT, ADH4, PLIN2, CYP1A2, SGPP2, FADS1, HMGCLL1, PLB1, EHHADH, DHCR7, CPT1B, CYP27A1, FABP1, PNLIPRP3
Column: Table_1.xls-Table_1-Unnamed_7
Caption: score based on the expression profile (13). The reference pathway information was shown in **Table S1**  Click here for additional data file

Genes (21): ADH5, ACAA1, HACD4, BDH2, PLB1, MBOAT2, HACD2, CYP2C9, DHCR24, CYP1B1, AGRP, FABP2, PLD3, AGPAT1, AMACR, THEM5, ACACA, SGMS2, PCSK9, ADCY6, CPT1C
Column: Table_1.xls-Table_1-Unnamed_8
Caption: score based on the expression profile (13). The reference pathway information was shown in **Table S1**  Click here for additional data file

Genes (21): CPT1A, GLYCTK, BDH1, HSD17B4, PLA2G2E, AGPAT2, ACACB, CERS3, HADHA, ACOX1, PLA2G2D, ACSL1, AKT1, ADCY7, CYP2B6, LPCAT4, LDLRAP1, CYP2E1, ADH6, FDFT1, CYP3A7
Column: Table_1.xls-Table_1-Unnamed_9
Caption: score based on the expression profile (13). The reference pathway information was shown in **Table S1**  Click here for additional data file

Genes (21): CYP2E1, CYP2J2, CPT1B, HADHB, GOT2, ACSL3, CYP2C19, ADH7, AKT2, PLA2G2C, GPAT4, KDSR, PNPLA6, ACSL5, CYP39A1, OXCT2, ANGPTL3, TMEM86B, LIPA, MGLL, HSD17B12
Column: Table_1.xls-Table_1-Unnamed_10
Caption: score based on the expression profile (13). The reference pathway information was shown in **Table S1**  Click here for additional data file

Genes (19): CHAT, ACSL4, HADH, LSS, PLA2G4F, HACD3, DGKK, OXSM, BAAT, ACSL1, ADCY8, CPT2, CERS6, CPT1A, CYP3A4, CYP2C8, PLA2G3, MYLIP, NPC1L1
Column: Table_1.xls-Table_1-Unnamed_11
Caption: score based on the expression profile (13). The reference pathway information was shown in **Table S1**  Click here for additional data file

Genes (20): ELOVL2, PLA2G2E, FASN, PLA2G2D, GPAT2, ADCY9, GALC, SCP2, ACOX1, CYP3A5, HACD4, ALOX15, CPT1B, CYP2C9, ACSL3, CYP7A1, NSDHL, OLAH, PLAAT3, APOA1
Column: Table_1.xls-Table_1-Unnamed_12
Caption: score based on the expression profile (13). The reference pathway information was shown in **Table S1**  Click here for additional data file

Genes (20): MBOAT1, MECR, CHKA, PLA2G4F, APOA2, CYP8B1, ADORA1, PECR, AKR1D1, CYP2E1, CYP7A1, ACSBG1, HSD17B7, ACSL4, APOA1, CPT2, ACSBG2, PLA2G4D, PLA2G1B, SGMS1
Column: Table_1.xls-Table_1-Unnamed_13
Caption: score based on the expression profile (13). The reference pathway information was shown in **Table S1**  Click here for additional data file

Genes (18): HSD3B7, PLA2G2D, CHKB, CYP27A1, BAAT, HSD17B12, PLA2G2A, MSMO1, DGKA, CYP2J2, CYP11A1, GDPD1, APOA4, ACSBG1, ACSL6, CYP4A11, GBA1, ADRB1
Column: Table_1.xls-Table_1-Unnamed_14
Caption: score based on the expression profile (13). The reference pathway information was shown in **Table S1**  Click here for additional data file

Genes (18): LYPLA2, CYP11B1, ACOX2, PLA2G4A, CYP4A11, PLA2G4D, DGKB, ACSL6, ELOVL5, GLA, PLA2G2E, MCAT, APOB, ADRB2, HACD3, ECI1, SC5D, DBI
Column: Table_1.xls-Table_1-Unnamed_15
Caption: score based on the expression profile (13). The reference pathway information was shown in **Table S1**  Click here for additional data file

Genes (19): ECHS1, DGKG, APOC1, MTOR, ADRB3, ACAA1, GLB1, MOGAT3, CYP11B2, SCD, ELOVL2, PLA2G2C, EHHADH, PLA2G5, CH25H, SOAT1, PLD4, EPHX2, PLA2G2E
Column: Table_1.xls-Table_1-Unnamed_16
Caption: score based on the expression profile (13). The reference pathway information was shown in **Table S1**  Click here for additional data file

Genes (19): ALOX12, ACAT2, PLA2G2F, G6PC1, ADCY4, ACOT1, PLA2G2C, CYP17A1, PAFAH1B1, PPT1, APOC2, CERS2, FABP4, HADHA, PLA2G4E, DGKH, CYP7B1, EHHADH, SQLE
Column: Table_1.xls-Table_1-Unnamed_17
Caption: score based on the expression profile (13). The reference pathway information was shown in **Table S1**  Click here for additional data file

Genes (17): PLA2G3, MBOAT2, ALDH2, APOC3, PLA2G12A, DGKQ, ELOVL6, ACACB, HADHB, AKT1, ENPP7, PLA2G2C, CYP19A1, ELOVL5, FABP1, ALOX5, TM7SF2
Column: Table_1.xls-Table_1-Unnamed_18
Caption: score based on the expression profile (13). The reference pathway information was shown in **Table S1**  Click here for additional data file

Genes (18): CYP21A2, FABP2, PAFAH1B2, MTTP, ACOT1, PLPP4, IKBKB, PLA2G1B, ACOX3, APOE, ALOX12B, GPAT4, ACER2, ACSL1, SCD5, HADH, AKT2, SOAT2
Column: Table_1.xls-Table_1-Unnamed_19
Caption: score based on the expression profile (13). The reference pathway information was shown in **Table S1**  Click here for additional data file

Genes (17): PLA2G3, ACSL3, ACACA, ARSA, PLA2G2A, PAFAH1B3, AKR1C1, IRS1, ACOX3, APOH, FABP4, ELOVL1, ALOX15, FABP3, ALDH2, PLA2G6, DGKK
Column: Table_1.xls-Table_1-Unnamed_20
Caption: score based on the expression profile (13). The reference pathway information was shown in **Table S1**  Click here for additional data file

Genes (17): ELOVL4, ALDH1B1, JAK2, LCAT, ACSL4, PLA2G1B, ACADL, GNAI1, PAFAH2, ALOX15B, ASAH1, HACD1, FABP5, PLA2G10, PLA2G4A, GPAT2, AKR1C2
Column: Table_1.xls-Table_1-Unnamed_21
Caption: score based on the expression profile (13). The reference pathway information was shown in **Table S1**  Click here for additional data file

Genes (17): PLA2G4F, PLA2G2A, NEU1, FABP6, ACADM, ELOVL6, LRTOMT, ALDH1B1, LDLR, FADS2, PLB1, ENPP2, PLA2G12B, GNAI2, LEP, ALDH9A1, PLA2G5
Column: Table_1.xls-Table_1-Unnamed_22
Caption: score based on the expression profile (13). The reference pathway information was shown in **Table S1**  Click here for additional data file

Genes (17): PLA2G1B, ALDH9A1, ACADS, LIPA, MBOAT1, GNAI3, PLA2G4C, TECR, PLA2G5, LEPR, ALDH3A2, FABP7, HSD3B1, PLA2G2F, GPX6, NEU2, ELOVL7
Column: Table_1.xls-Table_1-Unnamed_23
Caption: score based on the expression profile (13). The reference pathway information was shown in **Table S1**  Click here for additional data file

Genes (16): ALDH3A2, PLA2G2A, AKR1B1, PNLIP, SPTLC3, ACADSB, ACSL1, JMJD7-PLA2G4B, DGKA, ELOVL3, PLA2G12A, NFKB1, LIPC, HSD3B2, PLA2G2D, GNAS
Column: Table_1.xls-Table_1-Unnamed_24
Caption: score based on the expression profile (13). The reference pathway information was shown in **Table S1**  Click here for additional data file

Genes (16): PNLIPRP1, NFKBIA, DGKB, ACSL3, INS, ACSBG1, HACD1, LPIN1, FADS2, PLA2G4A, PLA2G6, GGT1, HSD11B1, LPA, ACADVL, ACER3
Column: Table_1.xls-Table_1-Unnamed_25
Caption: score based on the expression profile (13). The reference pathway information was shown in **Table S1**  Click here for additional data file

Genes (15): LPL, LCLAT1, ACSL4, NFKBIB, SMPD3, DGKG, ACSL6, GGT5, AQP7, PNLIPRP2, ACAT1, HSD11B2, PPT2, PLA2G10, PLA2G5
Column: Table_1.xls-Table_1-Unnamed_26
Caption: score based on the expression profile (13). The reference pathway information was shown in **Table S1**  Click here for additional data file

Genes (15): DGKH, NFKBIE, PLA2G12B, INSR, TECR, LRP1, SMPD4, ACSBG1, HSD17B1, ACAT2, HPGDS, TKFC, GCDH, ABCG5, PLD1
Column: Table_1.xls-Table_1-Unnamed_27
Caption: score based on the expression profile (13). The reference pathway information was shown in **Table S1**  Click here for additional data file

Genes (14): GK, PLA2G4C, IRS1, PLD2, PLA2G4D, ABCG8, ACSL6, CYP4A22, LRP2, ASAH2, DGKQ, NPY, HSD17B3, FADS1
Column: Table_1.xls-Table_1-Unnamed_28
Caption: score based on the expression profile (13). The reference pathway information was shown in **Table S1**  Click here for additional data file

Genes (14): GK, LIPE, GK2, GPX1, HSD17B2, SPHK2, ACAA1, PHOSPHO1, JMJD7-PLA2G4B, PCK1, HACD4, LPCAT2, PLA2G2F, LRPAP1
Column: Table_1.xls-Table_1-Unnamed_29
Caption: score based on the expression profile (13). The reference pathway information was shown in **Table S1**  Click here for additional data file

Genes (13): ACOX1, NPC1, GLA, CHPT1, PLPP4, HADHA, GBA2, GK2, PCK2, STS, NPY, GPX2, MOGAT2
Column: Table_1.xls-Table_1-Unnamed_30
Caption: score based on the expression profile (13). The reference pathway information was shown in **Table S1**  Click here for additional data file

Genes (13): MECR, HADHB, ANGPTL4, GPD1L, NPR1, SLC27A6, MOGAT3, ADIPOR1, PLA2G12A, GPX3, CERK, PLA2G2F, HSD17B12
Column: Table_1.xls-Table_1-Unnamed_31
Caption: score based on the expression profile (13). The reference pathway information was shown in **Table S1**  Click here for additional data file

Genes (13): NPY1R, HSD17B12, LPIN1, PLA2G10, HSD17B7, HADH, GPX5, PLTP, ACAA1, PRKAG2, LIPC, UGT8, SMPD1
Column: Table_1.xls-Table_1-Unnamed_32
Caption: score based on the expression profile (13). The reference pathway information was shown in **Table S1**  Click here for additional data file

Genes (13): HMGCS2, GPX7, LPL, ACADL, PLD3, GDPD3, UGT2B28, PLA2G12B, ABHD5, HACD3, ACSL5, SMPD2, ANGPTL8
Column: Table_1.xls-Table_1-Unnamed_33
Caption: score based on the expression profile (13). The reference pathway information was shown in **Table S1**  Click here for additional data file

Genes (13): DGAT2, ALDH7A1, NCEH1, PLA2G15, ACADL, ACADM, PRKAG3, UGT1A10, PLA2G7, PDE3B, UGCG, ACSL5, PLA2G2E
Column: Table_1.xls-Table_1-Unnamed_34
Caption: score based on the expression profile (13). The reference pathway information was shown in **Table S1**  Click here for additional data file

Genes (13): SORT1, ACADS, PNLIP, POMC, APOA1, UGT8, UGT1A8, ELOVL2, PLA2G2C, PISD, LPCAT1, LIPF, PIK3CA
Column: Table_1.xls-Table_1-Unnamed_35
Caption: score based on the expression profile (13). The reference pathway information was shown in **Table S1**  Click here for additional data file

Genes (13): LCLAT1, PIK3CB, LTA4H, ABCG5, PPARA, PLA2G12A, PNLIPRP1, CERS4, UGT1A7, PLPP1, OXSM, APOA2, ACADSB
Column: Table_1.xls-Table_1-Unnamed_36
Caption: score based on the expression profile (13). The reference pathway information was shown in **Table S1**  Click here for additional data file

Genes (13): ABCG8, UGT1A6, PLA2G6, PPT1, PRKAA1, PIK3CD, ACADM, PLPP2, SGPP1, LPCAT4, PNLIPRP2, ACADVL, CYP4F3
Column: Table_1.xls-Table_1-Unnamed_37
Caption: score based on the expression profile (13). The reference pathway information was shown in **Table S1**  Click here for additional data file

Genes (13): AGPAT5, SOAT1, PLA2G10, APOC3, PIK3R1, PECR, LTC4S, ACAT1, PLA2G4F, UGT1A5, PRKAA2, PLPP3, DEGS1
Column: Table_1.xls-Table_1-Unnamed_38
Caption: score based on the expression profile (13). The reference pathway information was shown in **Table S1**  Click here for additional data file

Genes (13): ACAT2, PLA2G12B, PLPP1, UGT1A9, STAR, PIK3R2, GPX8, DGAT1, PLA2G2D, PRKAB1, ELOVL5, AGK, ILK
Column: Table_1.xls-Table_1-Unnamed_39
Caption: score based on the expression profile (13). The reference pathway information was shown in **Table S1**  Click here for additional data file

Genes (13): PLIN1, SCD, PRKAB2, TSPO, PLA2G3, AQP7, PLPP2, GPD1, ALDH7A1, CD36, AGPS, UGT1A4, AGPAT3
Column: Table_1.xls-Table_1-Unnamed_40
Caption: score based on the expression profile (13). The reference pathway information was shown in **Table S1**  Click here for additional data file

Genes (13): PLA2G1B, PRKAG1, PLPP3, AGPAT4, VDAC1, UGT1A1, GPD2, SELENOI, SLC27A1, PRKACA, SCARB1, ACOX1, ELOVL6
Column: Table_1.xls-Table_1-Unnamed_41
Caption: score based on the expression profile (13). The reference pathway information was shown in **Table S1**  Click here for additional data file

Genes (12): VDAC2, PLA2G4C, UGT1A3, PRKCQ, PRKACB, SPHK1, ACSL5, AKR1B10, LPL, SCD5, PLA2G2A, PLA2G4D
Column: Table_1.xls-Table_1-Unnamed_42
Caption: score based on the expression profile (13). The reference pathway information was shown in **Table S1**  Click here for additional data file

Genes (11): PLPP1, VDAC3, MAPK8, ME1, UGT2A2, ACSBG2, PRKACG, PNPLA2, PLA2G4A, SGPL1, PLA2G2E
Column: Table_1.xls-Table_1-Unnamed_43
Caption: score based on the expression profile (13). The reference pathway information was shown in **Table S1**  Click here for additional data file

Genes (11): SOAT2, GPAM, PRKG1, CERS5, PLA2G5, PLPP2, SRD5A1, PNPLA7, ACOX3, MAPK9, MMP1
Column: Table_1.xls-Table_1-Unnamed_44
Caption: score based on the expression profile (13). The reference pathway information was shown in **Table S1**  Click here for additional data file

Genes (11): PLIN5, PRKG2, HACD1, ABCB11, B4GALT6, PLA2G2C, PTGDS, SRD5A2, PLPP3, MAPK10, LPIN3
Column: Table_1.xls-Table_1-Unnamed_45
Caption: score based on the expression profile (13). The reference pathway information was shown in **Table S1**  Click here for additional data file

Genes (11): VAPB, GAL3ST1, MOGAT2, LCAT, OLR1, PTGIS, AKR1D1, PPT2, JMJD7-PLA2G4B, PTPN11, PNPLA2
Column: Table_1.xls-Table_1-Unnamed_46
Caption: score based on the expression profile (13). The reference pathway information was shown in **Table S1**  Click here for additional data file

Genes (11): PNPLA3, ACHE, GAL3ST1, G6PC2, VAPA, ACOX1, FADS2, PTGER3, SULT1E1, PTGS1, SPTLC2
Column: Table_1.xls-Table_1-Unnamed_47
Caption: score based on the expression profile (13). The reference pathway information was shown in **Table S1**  Click here for additional data file

Genes (9): PTGS1, TECR, SULT2B1, PCK1, PTGS2, LIPG, RELA, PLPP5, PLA2G3
Column: Table_1.xls-Table_1-Unnamed_48
Caption: score based on the expression profile (13). The reference pathway information was shown in **Table S1**  Click here for additional data file

Genes (8): UGT2B4, PTGS2, PLA2G2F, RXRA, CD36, DGAT2, PCK2, PCYT1A
Column: Table_1.xls-Table_1-Unnamed_49
Caption: score based on the expression profile (13). The reference pathway information was shown in **Table S1**  Click here for additional data file

Genes (8): RXRB, SCARB1, PLA2G1B, ANGPTL4, TBXAS1, GPAT3, TSHB, UGT2B7
Column: Table_1.xls-Table_1-Unnamed_50
Caption: score based on the expression profile (13). The reference pathway information was shown in **Table S1**  Click here for additional data file

Genes (7): PTGES2, PDPK1, TSHR, PLA2G2A, RXRG, LIPF, UGT2B10
Column: Table_1.xls-Table_1-Unnamed_51
Caption: score based on the expression profile (13). The reference pathway information was shown in **Table S1**  Click here for additional data file

Genes (7): ACSL5, SLC2A1, PLA2G4A, IRS4, PLA2G12A, UGT2B15, DGKZ
Column: Table_1.xls-Table_1-Unnamed_52
Caption: score based on the expression profile (13). The reference pathway information was shown in **Table S1**  Click here for additional data file

Genes (7): PLA2G5, PIK3R3, PLIN1, DGKE, SLC2A4, UGT2B17, PLA2G6
Column: Table_1.xls-Table_1-Unnamed_53
Caption: score based on the expression profile (13). The reference pathway information was shown in **Table S1**  Click here for additional data file

Genes (7): IRS2, PLD1, DGKD, PLTP, PLA2G10, STAT3, HSD17B8
Column: Table_1.xls-Table_1-Unnamed_54
Caption: score based on the expression profile (13). The reference pathway information was shown in **Table S1**  Click here for additional data file

Genes (6): PLA2G12B, PLD2, PLPP1, PPARA, SRD5A3, STK11
Column: Table_1.xls-Table_1-Unnamed_55
Caption: score based on the expression profile (13). The reference pathway information was shown in **Table S1**  Click here for additional data file

Genes (6): CYP4F2, PPARD, UGT2A3, TNF, CRLS1, PLPP2
Column: Table_1.xls-Table_1-Unnamed_56
Caption: score based on the expression profile (13). The reference pathway information was shown in **Table S1**  Click here for additional data file

Genes (6): HSD17B6, LPCAT2, PLPP3, PLA2G4C, TNFRSF1A, PPARG
Column: Table_1.xls-Table_1-Unnamed_57
Caption: score based on the expression profile (13). The reference pathway information was shown in **Table S1**  Click here for additional data file

Genes (5): ETNK2, DGAT1, TNFRSF1B, AKR1C3, RXRA
Column: Table_1.xls-Table_1-Unnamed_58
Caption: score based on the expression profile (13). The reference pathway information was shown in **Table S1**  Click here for additional data file

Genes (6): RXRB, CYP7B1, JMJD7-PLA2G4B, AGPAT5, DGKI, TRAF2
Column: Table_1.xls-Table_1-Unnamed_59
Caption: score based on the expression profile (13). The reference pathway information was shown in **Table S1**  Click here for additional data file

Genes (5): RXRG, ETNK1, LIPG, ADIPOR2, CBR1
Column: Table_1.xls-Table_1-Unnamed_60
Caption: score based on the expression profile (13). The reference pathway information was shown in **Table S1**  Click here for additional data file

Genes (5): LPIN2, SCD, CBR3, ACSBG2, GPCPD1
Column: Table_1.xls-Table_1-Unnamed_61
Caption: score based on the expression profile (13). The reference pathway information was shown in **Table S1**  Click here for additional data file

Paper: PMC9465041
